Gene lists read by software from the paper's tables and supplementary files (Rummagene). Names were converted to human gene symbols, whatever the organism studied; row order is not kept.

Genes (8): PRKN, CLPTM1L, PRKAA1, SYNJ2, DNAH11, SLC22A3, LRFN2, DCBLD1
Column: oncotarget-07-71703.nxml--Gene_s
Caption: Genotype frequencies for the eighteen potentially relevant SNPs identified are shown in Table **3**  Candidate SNPsCLPTM1LPRKAA1SRSF3—CDKN1ALRFN2DCBLD1SYNJ2SLC22A3PARK2DNAH11

Paper: PMC5342113
